Source: Rummagene, which extracts columns of genes from supplementary tables. Genes are given as human symbols even where the study used another organism, and not in the table's order.

Genes (49): MT-CO3, MT-CO2, UQCRC1, UQCR10, TFAM, CYC1, BNIP3, MT-CYB, MT-CO1, MT-ATP8, MT-ATP6, A4GALT, UQCR11, OPA1, SDHB, CYCS, UQCRH, LDHB, ACTB, LDHA, CLPP, SLC2A4, UQCRB, MT-ND2, UQCRC2, MFN2, TTC19, SPTLC3, MT-ND4, SLC2A1, NRF1, SDHC, SLC2A2, G6PD, MT-ND3, UQCRQ, UQCC2, UQCRFS1, MT-ND4L, SDHD, MFN1, PINK1, SLC2A3, MT-ND6, MT-ND5, ATF5, BCS1L, MT-ND1, SDHA
Column: 41375_2026_3134_MOESM2_ESM.docx-0-Gene

Paper: PMC13713565
